Gene lists read by software from the paper's tables and supplementary files (Rummagene). Names were converted to human gene symbols, whatever the organism studied; row order is not kept.

Genes (16): CCL27, CD3G, CDHR1, CLDN8, FOXP3, IFNG, IL10, IL12A, IL17A, IL17F, IL22, IL23A, KRT16, MKI67, S100A12, TSPAN8
Column: CPT-109-1293-s002.docx-0-Gene
Caption: efficacy end points, no formal hypothesis testing was performed. Descriptive summaries are reported (see **[Link]**)  Table S5  Click here for additional data file

Paper: PMC8246744
